Paper: PMC7670535
Gene lists read by software from the paper's tables and supplementary files (Rummagene). Names were converted to human gene symbols, whatever the organism studied; row order is not kept.

Column: JAH3-9-e016615.nxml--AKAP
Genes (8): AKAP1, AKAP10, AKAP12, AKAP13, AKAP5, AKAP6, AKAP7, AKAP9
